Source: Rummagene, which extracts columns of genes from supplementary tables. Genes are given as human symbols even where the study used another organism, and not in the table's order.

Genes (10): ASB6, CSK, FOS, IL9, IMP4, IRF2, MAPKAP1, MXD4, NTRK3, SPDEF
Column: 12863_2020_884_MOESM9_ESM.xlsx-Sheet1-Unnamed_4
Caption: based on the GenBank reference sequences using the Primer 3.0 webtool (http://frodo.wi.mit.edu/primer3/) (Additional file **9**)  Additional file 9: Table S8. All the primer sequences used in qPCR for CNVRs validation

Genes (41): ALDH18A1, ASB6, ASTN1, BRSK2, CCDC51, CCDC61, CDK6, CDX2, CHCHD3, CPLX3, CSK, FGF5, FGF8, FGF9, FLT3, GATA4, HLX, HMX2, HMX3, IGF1R, IMP4, JARID2, MLF2, NAA50, NPM3, NRN1, NTRK3, OTX2, PACSIN1, PARD3, PITX1, PRDM11, PRDM8, RUNX1, SMO, SPDEF, TBL1XR1, TGFA, TMSB4X, WNT3A, ZIC3
Column: 12863_2020_884_MOESM7_ESM.xlsx-63-Harbored_genes
Caption: which represented the commonly shared CNVRs. A total of 55, 44, 82, 15, 14, **7**  Additional file 7: Table S6. Lists of disease-related genes in line 63 and line 72, respectively

Genes (28): ADNP, AGRP, BMPR2, C2CD3, CBFA2T3, CHN1, CLDN15, COX10, DPM1, FOS, GDI2, HPRT1, IL9, IRF2, JAZF1, MAP6, MAPKAP1, MEIS1, MXD4, PBX3, PTCHD1, PTPRG, SHH, UCP3, WTIP, YWHAZ, ZNF423, ZNF516
Column: 12863_2020_884_MOESM7_ESM.xlsx-72-Harbored_genes
Caption: which represented the commonly shared CNVRs. A total of 55, 44, 82, 15, 14, **7**  Additional file 7: Table S6. Lists of disease-related genes in line 63 and line 72, respectively

Paper: PMC7364486
